Paper: PMC7615632 (part 2 of 3)
Source: Rummagene, which extracts columns of genes from supplementary tables. Genes are given as human symbols even where the study used another organism, and not in the table's order.

Column: 44161_2023_295_MOESM5_ESM.xlsx-filtered_markers_Myeloid_Fig_2-Unnamed_2
Genes (2209): HSP90B1, C1QC, HDAC9, SH3BP5, BLOC1S1, ELOC, FAM20A, ASAH1, TOP1, SAMHD1, VAT1, SMARCA2, FABP5, MEF2C, METTL9, NCF4, CXCL10, GPX3, RBM17, IFRD1, YWHAE, DBN1, TMEM14C, PNP, CIMAP1B, MYLIP, NAA50, STX11, CLN8, TSC22D2, UBE2L6, EMP1, DYSF, SLC40A1, RPS21, ARID4B, FAU, STAB1, DDX60L, UBC, RYBP, PSMA2, NFE2L2, EMP2, BCAS2, SLC25A6, PURB, IGLON5, PLGRKT, DDIT3, GAA, LSM7, H4C3, PSMC6, SMIM30, HMGA1, CYFIP1, LMNA, EAF1, BAG3, FKBP4, ZNF281, TAP2, RNF139, RNPEPL1, PDE7A, EEF1A1, STK17B, LHFPL2, NRG1, POLD1, SP100, ME1, PHB2, UBE2I, DYNLT1, CYSTM1, NOTCH2, ITPR2, GOLGA4, SLC44A1, SNX20, RPS27A, VAMP8, CD3D, AP3S1, N4BP2L2, ID2, MRPL3, FEZ2, PCBP1, NAP1L1, BSG, DDAH2, ABL2, FKBP1A, NABP1, UFM1, SQOR, CCL4L2, IGF1, DDX46, ACSL5, FBL, CCL3L1, FOS, GZMA, VDAC2, SELENOP, TRADD, GIMAP1, MAFB, NPM1, MAP2K3, RAB7B, JPT1, NFKB1, CACYBP, PDCL3, CYB5B, CBR1, CORO1C, KCNMA1, ATP5MK, SRSF5, CD1D, FN1, TAP1, HLA-DRA, ELL2, PSMC3, KLF6, LY6E, ICOSLG, FGL2, TMEM70, CCND3, SMIM29, PMM1, ITSN1, TMEM176A, POLR2G, RPS19, CD33, BST1, SLC2A3, PLAUR, CD109, FNIP2, CAMK2D, CCR1, FMNL1, TOMM5, MX1, MRPL18, ENPP1, DNAAF1, PLAAT3, TVP23A, ANKRD12, DNAJB1, STOM, SLCO2B1, ENG, CHD3, CD47, ACP2, CCND1, TNS1, JMJD6, PCF11, ITGB7, CYB5R1, ACAP1, G3BP2, RBBP6, MFSD12, GABARAPL2, APOC1, NUB1, NCF1, MICB, ITGA5, KCNJ5, MAT2A, WDFY2, CTSH, CDKN1A, OAS2, RPL27A, HSPH1, EMD, FBXO6, ATP1A1, HLA-DRB5, IARS2, DUSP2, N4BP2L1, SAT1, CLEC4A, RAP1B, HPSE, IL6R, RHOF, ZBTB10, UPP1, ACTN1, FRMD4B, MTHFD2, GLIPR1, RASSF5, CARD16, BEX4, ADAP2, RAPGEF1, HMGN1, SCD, CD300LF, RALA, CPPED1, DOK2, G0S2, TRAPPC5, SNRPD1, TCTN3, IFI30, ZFP36, MT1X, PPIF, LRG1, RB1CC1, RABGAP1L, CLEC2D, GNLY, UBE2R2, CLK1, HSPA8, CST7, SIDT1, RPL4, ME2, BCL6, RDX, ELOB, ITGB2, CHMP1B, CYP1B1, PDLIM1, BOLA3, RNASEK, TRA2A, GBE1, DNAJA1, SNAPC1, LYN, SLC1A3, HNRNPDL, GPBP1L1, SDE2, CIRBP, BCL11A, RAP2B, SAMD9L, NBPF19, GABARAP, ADM, PPP1R11, GK, HNRNPU, OS9, CBX3, TLN1, EPHX1, HMGB2, GADD45B, AUP1, IFI44, TNFSF10, IVNS1ABP, GEM, NRARP, FDX1, EHD1, TNFRSF21, MS4A6A, IL13RA1, CLEC2B, IFI35, RPL3, PTGES2, CTSS, OTOA, PMAIP1, YME1L1, ACTR2, NDUFC2, TBCB, JCHAIN, CDC42SE2, NAA20, TIMP2, WDR33, ARLN, FASTK, SPCS1, RAB9A, FNDC3B, SEM1, PLCD1, EIF3K, FNIP1, LAT2, CDA, PSMA6, CCNI, JARID2, SHFL, ANXA6, CRIP1, EGR1, TRMT1, HCK, CASP4, ALOX5AP, RHOA, CD93, NT5C3A, RPL18A, PPP1R10, MAP1LC3B, ATP5ME, PAG1, CELF1, SMARCA5, CAVIN3, EEF1D, CTSK, PDE4B, FKBP1B, HCST, CORO1B, SLC11A1, PRNP, TMEM147, CFL1, AIF1, PCBD1, CFP, NAMPT, NDUFS5, FPR1, RPL36A, SLC38A2, CREB5, DBI, SF1, ACOT13, TRABD, CMKLR1, EIF3F, GNAQ, RAB8A, TMED3, CD37, FAM89B, GCH1, NAIP, RPL6, RUNX1, BRAF, RPL19, ETV5, PFN1, UCP2, RPL10A, PRRC2C, CTSZ, NFKBIE, POU2F2, ARPC1B, GBP1, VIM, TMEM37, HEXA, DNMT1, SLC2A6, GAL3ST4, DENND10, PPP1CB, CXCL16, ABI3, INSIG1, LRRC25, EVI2A, NKG7, GPR153, HAX1, TSC22D3, YY1, S100A4, DUSP1, IGFLR1, SAMD9, HCFC1R1, CPVL, NR3C1, RPL22L1, IRF1, NMRK1, RPLP0, RICTOR, EIF4E, PKIB, ARPC3, TLR2, EIF6, RGS19, MYADM, SEMA3C, YPEL5, GLIPR2, C11orf58, HMGN3, NAAA, ROGDI, PIM3, CTSA, SERP1, HLA-DOB, TMEM109, EIF5B, SH3KBP1, LGALS9, LYZ, TRIM22, MAD2L2, PDK4, XAF1, ANKRD11, TMC8, VAMP5, TMEM35B, HSP90AA1, FABP3, MARCHF1, RUNX3, DHRS7, MT1G, HRH2, HLA-A, SLC43A2, ZNF106, IGSF6, LARP7, BLVRA, DYNLRB1, SH3BGRL3, ALDH2, MT-ND1, ASGR1, RPS27L, TGIF1, ARL2, RGS2, SELENOW, TNFRSF1B, CMTM6, IFITM2, SLC7A5, MB21D2, TMBIM4, SDS, TGFBI, PDCD10, SSR1, RNF130, CDK6, HLA-DQA1, ATP5MC2, ADAM10, UPK3A, SLAMF9, TIMM13, THBD, RPS7, CKLF, IRAK1, RPL13, SMARCE1, TYROBP, IFI27L2, KDM2B, CAST, SRSF6, NDUFV3, ZEB1, FKBP5, HTRA1, GPSM3, PRCP, PARP9, RNASE6, TPI1, MYO9B, IFNGR2, PARVG, SFPQ, TM2D2, IFIT1, NDUFA1, SOX4, WLS, SEC14L1, RPL30, CRYL1, ATP6V0C, PON2, MACROH2A1, BAZ1A, CD4, BCL3, IL1B, CYB5D1, GABARAPL1, CHD1, ANPEP, SLC43A3, BNIP3L, IRF2BP2, CXCL1, GLRX, MAP7D1, LYST, SHISA5, SEPTIN9, PLA2G15, FILIP1L, CD200, HAPLN3, RGS1, STX4, CCL4, LRRFIP1, LIMS1, ARPC1A, ISG15, EVI2B, NRIP3, KHDRBS1, GOLIM4, CIITA, SIGLEC6, RAC2, NFKBIA, C18orf32, MRC1, ENPP2, MCOLN2, TM4SF19, IFI6, ERICH1, PYCARD, NCOA4, CD40, RBM23, CNOT7, SIGLEC1, PIP4K2A, VOPP1, SCAMP2, ETV3, ANKRD28, IGSF21, RPS14, PRMT9, MTPN, CCT8, SLC8A1, SERPINF2, CNRIP1, PGAM1, RPS6, B3GNT5, CADM1, PHLDA2, PPP1R12A, ABCA1, N4BP2, ITGB1, WDFY4, DSTN, TMEM123, TM6SF1, RPL8, NEXN, ADGRE2, GBP5, AFF3, APLP2, IKZF1, RGCC, UQCC2, COX5A, MRPL54, IL16, CYTH4, PPP1R14A, RNASE2, RPL27, TMEM50A, SRRM1, TENT5A, DNPH1, MCUB, RSL24D1, OASL, CTNNB1, RAB5A, CTSD, NCOA7, CD83, GSN, HLA-DOA, MDM4, RAP1A, ARL4C, IL1RN, HIVEP1, MRPL12, PALM2AKAP2, LGALS3, LY75, IER3, SCN9A, RTN3, PABPN1, CALHM6, CD53, CCNL1, RBM47, GSTK1, TNFAIP6, TAF1D, BCL2L14, SEPTIN6, ELOVL5, THBS1, SEC61B, TFEC, VAMP2, SMARCA4, CD52, PTGIR, TCN2, AP2S1, ITGAX, PRKCB, LRP1, EPB41L3, ATP5IF1, TIMP1, TOR3A, SMIM26, RPL39, SSH2, TRPM4, CD276, PTX3, IL3RA, PSAP, SMAP2, TMEM243, HK2, CSF2RA, STXBP2, H2AC25, SERPINB2, PHIP, EIF2AK2, INHBA, RAB11B, TMCO1, ITGA4, S1PR4, LRRC59, ARL4A, MT-CYB, IL18, M6PR, HACD4, NUPR1, UPF2, WAS, TXNDC17, SCN1B, RETN, GCA, TGOLN2, ANXA5, YWHAQ, QKI, PEBP1, HLA-DQB1, ICAM3, SULF2, FUZ, RNF19B, TCF25, CLEC10A, H3-3B, PDCD6IP, BRI3, SSB, ARHGDIB, RXRA, TXNIP, PHYKPL, SLC3A2, SGK1, HERPUD1, C1QA, TECR, APMAP, EEF1B2, ZCCHC2, HNRNPH1, ZNF706, SDSL, DEFB1, ACP5, AP2A2, UBE2F, CD82, LIMCH1, LIMA1, EIF1, SNX24, ADGRE5, LILRA4, TCEAL9, CNN2, CLASRP, NRP2, LPL, ERP29, MPP1, NDUFAB1, MZT2B, PIK3IP1, SHTN1, ATP5MC1, DEGS1, GSTO1, CHMP5, USP53, PPP1R15A, OSM, CERS6, PRDM1, PPDPF, GLUL, APPL1, PTMS, ARL5B, CLEC7A, SEC61G, PRPF38B, PILRA, MAF, CD14, RBMS1, PAK1, SELENOS, PLIN3, SET, OPN3, ADAM17, XRN2, ATP5F1C, IQGAP1, USP36, TDG, VAMP3, PSMB8, UQCRH, RSRC2, BNIP3, MGST3, ELF1, CHI3L1, RBPJ, JAML, DAPP1, RENBP, GNL3, NIBAN1, RIPK2, LCP2, RNF213, TMBIM6, REC8, DAB2, S100A6, VKORC1, IFIT2, HSPA6, SERBP1, C1orf54, ARHGAP18, TMBIM1, FNBP1, EIF3L, PTGER4, HCLS1, SPCS2, RBP7, MPC2, NDUFS7, MDH2, FBXL5, TAF7, CDK2AP1, RPL10, AHR, BID, PSMB9, POLR2E, ISCU, CDC42SE1, TMEM167A, HES1, PNPT1, RPS8, MICOS10, S100A11, PET100, LSM6, CCNB1IP1, SRP14, CXCL11, APEX1, SCO2, RPL28, ALCAM, ABHD12, RARS1, SIRAL2, HS3ST1, MGST1, PARP1, GUSB, YTHDC1, SDF2L1, GNA13, RGS10, PFKFB3, CCT4, RPL21, USP3, UQCRQ, NDUFA13, SLC39A1, PRKRA, EVL, SELPLG, POLE4, IFIT3, FLNA, ATP5MF, RNASET2, ERO1A, ITGB1BP1, AFF4, CNPPD1, ASMTL, ITGAM, PDCD5, LDHA, SLC41A2, BTK, ATP6V0E1, MARCKSL1, CAP1, VMP1, TAGLN2, RNF149, ZFHX3, WARS1, CPD, ZC3HAV1, CD99, SKAP2, ATP1B1, BATF3, SPP1, RPS27, UBXN1, PLK3, CSTA, FOSL2, TNFSF9, PLPP3, FOXP1, ARID1A, CD36, BANK1, TPMT, IFITM1, USO1, BST2, MACROH2A2, RASGRP2, MAP3K13, FCER1A, TMEM45A, RNH1, ATP6AP1, STAT1, CREG1, CDK2AP2, PIK3AP1, PSMC5, FCGR2A, LILRB2, RASGEF1B, NEU1, ATP5F1B, PPM1G, CCL2, LAPTM4A, CELF2, SYNE2, CCDC28B, SNX9, EIF3E, HNRNPF, ATF4, PLAU, RBM3, ZNF267, ANKRD22, POMP, CAPZA2, GAPDH, HLA-DMB, REL, CLTC, CLIC1, NPL, OXR1, TLR10, PSME3IP1, ATP6V1G1, SAT2, SLC4A7, BTLA, TRA2B, LTV1, EIF3H, IFI27, CHST2, ANAPC11, GCSAM, RARRES1, MARCKS, ATP6V0B, PTPN1, EIF3I, FBP1, MIF4GD, YBEY, DUT, ARID5A, RASSF2, ARRDC3, PNPLA8, NENF, IFNAR2, HOMER2, UBE2N, BCL2A1, CTSL, CXCR3, RPL7A, RSRP1, CALM3, LAD1, COX20, MYO1G, TXN, RPN1, OLFML2B, JUNB, SELENOK, BTG2, VMO1, USP12, NUP210, HSPD1, ATP5F1A, APOE, VDAC1, MT-ND3, NUDT1, POLR1F, RAB30, PSMA4, IL4I1, IFI16, GPR183, ARHGAP5, ACSL1, LTB, S100A8, UGCG, LIPA, TFPI, UBB, HSPA9, CLNS1A, IFT25, EIF2S3, SLC2A5, POLR3K, CLTA, RHOG, VSIG4, LGALS2, PLCG2, MT-CO3, ABHD5, SRSF7, CCRL2, DBNDD2, TBXAS1, NME4, DNASE1L3, HNRNPK, RASSF3, NDUFA3, SLC12A9, HSPE1, UBD, TMSB4X, PTTG1, RPS28, ARHGAP26, SOCS2, SDCCAG8, C1orf122, AKR1A1, GZMB, UQCRB, SINHCAF, CALM2, THAP2, MATK, IRAK3, SLC15A4, NOP53, MYO1E, DMXL2, MTSS1, PPIB, PSMA7, PHACTR1, RHOB, RPS4Y1, RAB8B, HCAR2, PCNP, TPT1, TMSB10, RPL24, RPA3, MCM5, RHEB, POLR2J3, RPS9, CD81, EIF2AK4, WSB2, MAFF, LDLRAD4, FYTTD1, BIN1, LYRM4, MPEG1, HSPA1B, NCF2, LAMP1, MID1IP1, SURF4, RPL37, TDP2, SKIL, ATP6AP2, HMOX1, LIMD2, CST6, RAB13, NRP1, CCDC126, GADD45A, CCDC88A, CYB5R3, DDX24, RBCK1, EIF4G2, RPL23A, PTGES3, BCLAF1, COX6C, DNASE2, PIM2, ADAR, CD84, PEPD, CALR, VEGFA, ZFP36L2, NPC2, HLA-C, GATM, GMPPB, NLRP3, SLIRP, OFD1, BLNK, FAM133B, SPTSSA, FOLR2, CCL8, CBX6, CYBC1, LILRA5, SLC6A6, RAB11FIP1, OTUD1, DDX5, TAOK3, NME1, TMEM176B, DCTPP1, XBP1, GASK1B, METAP2, C12orf75, KTN1, HERC5, AIM2, SLC25A37, TNF, LRRCC1, HBEGF, TK1, RPS12, FUCA1, FUS, MIF, RIGI, ALDOA, TSPAN13, C1orf21, CNP, CD5, DPYSL2, OSBPL9, ZDHHC7, HLA-DRB1, NXT1, JOSD1, CD164, IDS, RPS29, ACO2, IFIH1, PPHLN1, SP110, ASPH, RIPOR2, HNRNPA3, SLC7A11, COX7B, PDIA4, ACAA1, ANGPTL4, ANXA1, SMPDL3A, AKAP13, IRS2, HM13, GPR84, GCC2, LDHB, FIS1, KCTD12, TMEM50B, PER1, SNRPE, ATP1B3, CHD2, NAGK, SERPINF1, CLIC2, UQCC5, TCF4, PECAM1, GINS2, ATF3, UBE2D1, SIGIRR, TMC6, AP1S2, FOXN3, ASAP1, ETF1, USP16, CAPG, PDE4DIP, RPL14, ARL8B, NOPCHAP1, CD55, TADA3, RARA, GRINA, MITF, ADAM28, SECTM1, AP2M1, ISG20, ARF1, OAS1, HSPA5, AHNAK, SRI, ARF6, ADAM19, CDV3, RGL1, RPL35A, H2AJ, IL10, BTN2A2, GNS, RSAD2, AXL, LYSMD2, MT2A, NFKBID, KLF10, MARCO, EEF1G, PDAP1, RHOC, GPAT3, HIF1A, DYNC1LI1, FOXO3, GYPC, EIF4B, EGR2, STAT3, TMED2, FTL, PSME1, AHI1, ACTN4, A2M, NR4A1, KCNK6, PLD3, IL2RG, GBP4, MAP3K14, OAS3, RBM39, DAP3, MNDA, C1QBP, PTPN22, ZFAND5, MALT1, SLC7A8, EAF2, PLXDC2, MCM7, EREG, MAPK6, CRTAP, IFI44L, GMFG, ANKRD37, C2, ARMCX6, TRIB1, OAZ1, NR1H3, CSTB, COX7A2L, CYRIB, DENND1B, CSNK1A1, TPM4, HGF, ARL5A, UBA52, KLF2, FAM20C, CCL3, ACTG1, TTYH3, DBNL, TNFAIP8, DSE, SQSTM1, SERPINA1, ADA2, UVRAG, TNFSF12, LAP3, MFSD1, SIAH2, RASSF4, NR1H2, RPL22, HLA-DMA, GM2A, RPS23, USP18, PABPC4, FCGR3A, SAMSN1, CHD9, TPP1, VSIR, CD1E, NIBAN2, FPR3, PTGS2, BRD4, HMGB1, EDF1, RAB31, ATP2B1, ARRB2, MCRIP2, SDC3, PTMA, MAPKAPK2, TUBA1B, EPSTI1, ZFAND2A, RPL23, MGAT1, RUFY3, C19orf38, DAZAP2, CAPZB, HMSD, CSRNP1, PICALM, CRADD, SPECC1, MAP4K1, SLTM, CD300A, MSR1, SLC7A7, ITM2C, MXD1, VPS37B, SPI1, SCPEP1, RGS18, FAIM, USP1, EIF3G, SMIM14, ATP5MJ, ALOX5, LYSET, GNG10, PSME2, HNRNPUL1, AGTRAP, APOL6, AQP9, IL1A, ATP5MG, CHAF1A, PPT1, RAMP1, PLEK, RACK1, FCGR1A, TNFAIP2, RAB20, FCN1, JMJD1C, SYNCRIP, NR4A2, UQCR10, CSF1R, TBC1D4, TES, DLGAP4, ZFYVE16, TUBA1A, SARAF, FCGRT, EMP3, TCF7L2, CTSB, SLC38A1, COXFA4L3, TLE4, RPL7, PNRC2, CCL19, PLIN2, PNRC1, IDH3A, TUBB6, CD68, SPRED1, FYB1, CEP350, CD44, YWHAZ, ADISSP, RPL26, ST3GAL5, NUBPL, CD48, NDUFB2, LRPAP1, APOBEC3G, ENO1, ANKRD44, GNG5, RPS11, METRNL, IL1R2, ZNF331, CCNG2, RPN2, TAF9, RHOQ, FERMT3, COMT, CD86, GALM, ITGB5, DDX17, MMP7, MS4A4A, HLA-DPB1, LAPTM5, HNRNPA0, IER5, ACTB, GPCPD1, CD2AP, ANAPC16, TRMT112, CDC37, JAK1, RPS18, KLHDC8B, SERF2, AREG, RPL29, LILRB4, ANXA3, RPS16, NFIL3, HSD17B11, STK4, NET1, SRGAP2B, CXCL12, RNF144B, SLC25A5, CMIP, S1PR1, CSRP1, PKM, SNX6, TMEM14A, GPR157, GBP2, RELB, CAT, CD274, ANXA4, HELLS, NFKBIZ, EHD4, HNRNPA1, SPCS3, ZC3H12A, GCHFR, DRAP1, SESN1, PRELID1, ANXA2, RPS2, TUBB, RILPL2, CD69, SNX2, IL32, PTRHD1, RPL11, PLBD1, KRTCAP2, CBFA2T3, RIT1, RALY, PMP22, PPP4R3A, LAMP2, RPS13, TKT, GALNT3, TUBA1C, PPP1R14B, SLC16A3, LST1, NDUFB5, NR4A3, NINJ1, SRSF3, C1GALT1, LPAR6, EFHD2, MAP3K20, DNTTIP2, TMEM219, ZFP36L1, DYNC1H1, GSTP1, ENSA, WIPF1, C5AR1, TMA7, RAB29, CNDP2, DUSP4, TYMP, MAP2K6, TGM2, FGD4, P2RY13, PTPRC, PPIA, PHB1, CPM, ATP6V1B2, DNAJC4, RPS15A, TOX4, TPM2, GHRL, RAN, PCNA, PTAFR, CARS2, NACA, SRP19, PDLIM7, LPXN, CD302, GNG7, MICOS13, GIMAP4, SORL1, CLPTM1, H3-3A, SDCBP, MEF2A, PRDX1, NIPA2, BUD23, IFNAR1, SPINT2, SDHA, CYBA, ADI1, MYL6, HLA-DQA2, BHLHE41, NFAT5, TMCC3, YIF1B, ADAM8, SERTAD1, VCAN, ARAP1, VASP, TOB1, MGAT4A, RND3, PA2G4, CD59, NAA10, TSTD1, KLRB1, MT1E, CXCL2, SLC39A8, CCDC12, HSBP1, NUP214, ATP6V0D1, EPC1, ZEB2, CD1B, FXYD5, POGLUT1, IRF4, SNRNP40, SRGN, C4orf33, RANBP1, LILRA1, VAPA, GRB2, SELL, APOC2, PLSCR1, DRAM2, ACOT7, MMP9, WTAP, FTH1, RABGEF1, ANXA7, SPARC, GIMAP7, TCIRG1, AKR1B1, RUBCNL, IFNGR1, CNPY3, CYB561A3, TSPO, APOBEC3A, SPATS2L, OTULINL, LILRA2, EIF4A3, HNRNPA1L3, CKS2, YBX3, FCGR2B, CX3CR1, USP15, NDUFS8, CD300E, PYGL, SAMD4A, CSK, PHLDA1, CH25H, NEDD9, EEF2, GPBP1, CARD19, RPL15, HOOK3, FLT3, DUSP23, YWHAH, B4GALT1, PSMB3, PLP2, RAB7A, SNRPF, HAVCR2, ITM2B, CAMTA1, CYRIA, TUBB2A, SUB1, APBB1IP, RPL17, KLF4, TNFRSF1A, HELZ2, FDFT1, C6orf62, TCEAL8, DAD1, SEPTIN11, PARK7, RB1, CD300C, RALB, ATP6V0A2, SEPHS2, TXNDC12, MYCL, SLA, NDUFV2, CFLAR, CYTIP, LMNB1, DENND5A, PARP10, ZC3H15, THEMIS2, ECHS1, ZBTB43, TIPARP, NSMCE1, UBE2J1, FRMD4A, PTPN12, CSF3R, ST13, TIMM8B, POLR2L, PTPN6, APRT, TAMALIN, XCR1, P4HA1, VPS13C, RFTN1, COX6A1, ITGAE, PDIA6, PLAC8, MANF, HLA-F, PFDN5, GRN, PLEKHB2, EIF5A, LY96, LY86, MAPKAPK3, COL6A1, EZR, NHP2, CHORDC1, AOAH, BTG1, CMPK2, ICAM1, GPNMB, SCP2, DPP7, MOB1A, CCL18, MMP19, NOP10, MT-ND2, NAPA, ADAM9, CXCR4, F13A1, CSF2RB, MT1F, RNF4, CDH1, TSEN54, CRYBG1, P2RY14, RAC1, CD1C, PRMT2, IDO1, RPS3, ARGLU1, SLC25A3, ZDHHC18, PSMB10, RAB5IF, PRDX5, KYNU, BEX3, IDH2, SRSF2, NCOR2, P2RX4, TPM3, PAPOLA, MYL12A, FSCN1, SRSF10, CAPZA1, P4HB, SUSD1, LILRB3, MKNK1, ETV7, FCGBP, GABPB1, ATP5F1E, WSB1, PARM1, EIF4A2, FAM162A, TAPBP, AVPI1, SYNGR2, B2M, MAN1A1, CHMP2B, TSC22D1, ATP6V1F, PPM1J, GDI2, EID1, PABPC1, MX2, SYAP1, SCARB2, RPS24, PPP1CC, STT3B, S100A12, PLEC, TAGAP, LAMP3, STING1, PLAAT4, PDXK, CD63, RAB32, BLOC1S6, FGR, AGFG1, GNB1, PPP2CA, RHBDF2, ASB2, MSL3, SERPING1, NDUFB7, COX7C, MIDN, RPSA, LILRB5, RPS4X, HSPA1A, MSN, PTPRE, GPR146, CXCL3, GPR155, MRPL52, MT-ND4L, DSC2, SNRNP25, COTL1, NME2, NECAP2, FOSB, IL10RA, DNAJB6, STMN1, CD163, APOL3, UBE2D3, STAT2, DNAJC15, BBX, ATOX1, CREM, OLR1, DDIT4, ZBED11, RPL13A, DDX21, LGMN, SERPINB1, IQGAP2, PID1, PPP2R3C, IRF7, SMIM3, IRF8, PGLS, MAP3K8, LGALS3BP, CTSC, HIGD2A, CLEC12A, ATP5MC3, GPR65, HSPB1, C3AR1, CXCL8, MGST2, TNFAIP3, S100A10, WDR1, IFITM3, BASP1, TIGAR, HNRNPM, COXFA4, PDIA3, PARP14, RPL34, MCL1, ACHE, CEBPB, NBPF14, ABRACL, PRMT1, GAPT, RPL9, TCEAL4, PPP1R15B, RPS26, CITED2, EBI3, ATP13A3, SNX10, PTPN2, GIMAP6, C3, CLNK, HSP90AB1, ATG3, CREBL2, HSD3B7, EIF3J, SLAMF7, DDX3X, CD72, PIN1, LCP1, CCDC50, MYO1F, SEPTIN7, CYP27A1, VPS35, LSP1, DYNLL1, CASP1, TNNI2, SIRPA, SDC2, TNRC6B, EWSR1, LTC4S, SH3BGRL, CD38, MS4A7, HLA-DPA1, OSBPL8, SLC1A5, TNFSF13B, MIER1, GNA15, LAIR1, IER2, NAF1, EGLN3, TMEM120B, PTGDS, VPS29, CPNE3, DDX27, PNO1, CEP135, CCL5, RAB1A, LTA4H, CALU, SOD2, GTF2F1, BIRC3, NDUFS4, IL7R, CYCS, RBBP7, JUND, REEP5, PLTP, RTN4, CYTH1, CORO1A, RPL32, ATF5, FAM107B, TLR4, BZW2, BZW1, TSPAN15, CCNH, REX1BD, CCT2, PRXL2A, CD74, C1orf56, YBX1, AZI2, BCAT1, HEXB, NDRG2, SNX3, APH1A, BACC1, SLC20A1, TNFRSF4, ATP6V1A, CLEC4E, MDH1, TNFSF14, CST3, ACAP2, CDC42EP3, REPIN1, COX5B, CA2, P2RY10, MRAS, SERPINB9, ZYX, PLXND1, FABP4, CFD, C1QB, ZNF207, DPYD, MZT2A, PHF3, SLAMF8, GTF2E2, TRABD2A, GPI, JUN, BOD1L1, RANBP2, S100B, NUCLEOLIN, MGLL, FCER1G, NOP58, TFRC, EIF4E2, PLEKHO1, COX19, CCL17, TMEM59, BCAP31, HVCN1, RNASE1, SPIB, SEC62, DUSP6, GPX4, MYDGF, B4GALT3, CEBPD, RPL5, PRDX4, DHRS9, MED13L, RBM8A, CLEC5A, PPA1, SPN, NDEL1, TSPAN4, CD151, SRRM2, CCL22, CLEC9A, TNS3, RNF145, CHCHD6, TRAFD1, UNC119, ETS2, GIMAP5, SELENOH, ITSN2, CALM1, LMBRD1, PTGER2, KIF2A, DUSP5, CD2, COA1, SMS, FGD2, ENTPD1, CYB5A, CEP170, SSR3, CXCL9, H2AZ1, PCLAF, TREM2, MCEMP1, TMED9, PLA2G7, SLC15A3, CCL7, GLRX3, CANX, UQCR11, TMED10, FBXW5, C9orf72, BHLHE40, ARPC2, CLDND1, ADORA2A, PTP4A2, HMGN2, NUCKS1, ARID5B, NUCB1, HLA-B, ARPP19, NRBP1, CHCHD2, ARL6IP1, HLA-E, LAMTOR4, GUK1, IDH1, RNF13, LITAF, DEK, RPS17, TIPE2, AP1B1, GPR34, NPC1, HOPX, VAC14, CYBB, PGK1, PEA15, SDC4, EIF5, HINT1, RBM25, PPP1R2, PNISR, CD9, OSTF1, MAN2B1, RAB10, LILRB1, PFDN2, TACSTD2, RPS5, STX7, ILF3, ACTR3, CCR7, SEMA4A, PLD4, INPP5K, STRAP, DNAJB9, ACSL3, NMI, SON, GNAS, MTDH, KDM6B, LGALS1, SOAT1, S100A9, MMP14, RPS3A, TRAF1, GAS6, CCL20, SOD1, ROCK1, TNFSF13, COX8A, PPM1K, ARL6IP5, P2RY6, NUMB, ADIRF, DOCK8, BLVRB, C1orf162, DONSON, NDRG1, GRAMD1A, HNMT, SOCS3, MCOLN1, CAPN2, BMP2K, TREM1, TMEM107, TOMM7, PELI1, ABHD2, HCAR3, PHPT1
